Paper: PMC12142691
Source: Rummagene, which extracts columns of genes from supplementary tables. Genes are given as human symbols even where the study used another organism, and not in the table's order.

Column: TPC-11-29.nxml-Table_3-Specification
Genes (9): ACKR2, C2, C3, C4A, C5, C6, C7, DIO2, MAB21L3

Column: TPC-11-29.nxml-Table_4-Variables
Genes (11): ARHGEF15, ATP5PF, F10, F11, F12, F2, F3, F5, F7, F8, F9
